Source: Rummagene, which extracts columns of genes from supplementary tables. Genes are given as human symbols even where the study used another organism, and not in the table's order.

Genes (53): RARB, APAF1, JUP, ROBO1, SPINT2, CST6, BNC1, SFRP5, DKK3, PTGS2, GSTP1, COL1A1, SFRP1, UCHL1, CXCL16, FLCN, TIMP3, DKK2, IGFBP1, COL15A1, DKK1, BTG3, IGFBP3, FAM107A, HOXB13, RPRM, CDH13, FHIT, SFRP2, DAPK1, SFRP4, RASSF5, GREM1, COL14A1, APC, LSAMP, PML, DLC1, WIF1, SLIT2, RASSF1, PDLIM4, SDHB, XAF1, MT1G, ESR2, CASP8, ESR1, CDH1, LOXL1, VHL, RBP1, MGMT
Column: gm180.nxml--Gene
Caption: Although the VHL mutations in primary RCC were detected about **1**  Gene methylation frequencies in RCCAPAF1APCBNC1BTG3CASP8CDH1CDH13COL14A1COL15A1COL1A1CRBP1CST6CXCL16DAL-1/4.1BDAPK1DKK1DKK2DKK3DLC1ESR1ESR2FHITFLCNGREM1GSTP1HOXB13IGFBP1IGFBP3JUPKTN19LOXL1LSAMPMDRIMGMTMT1Gp14ARFp16INK4PDLIM4PMLPTGS2RARBRASSF1RASSF5ROBO1RPRMSDHBSFRP1SFRP2SFRP4SFRP5SLIT2SPINT2TIMP3TU3AUCHL1VHLWIF1XAF1

Paper: PMC3092110
